Paper: PMC2956852
Gene lists read by software from the paper's tables and supplementary files (Rummagene). Names were converted to human gene symbols, whatever the organism studied; row order is not kept.

Column: v1.xml-Table_3-Gene_Symbol
Genes (35): ADA AP3M1 ARL8A ARL8B ASAH1 CD63 CHID1 CLCN7 CTSA CTSD CTSS FNBP1 GM2A GNS HEXA IDS IGF2R LAMP1 LAMP2 LAMP3 LAPTM5 LITAF MAN2B1 NEU1 NPC2 PLEKHF1 SGSH SLC15A4 SLC17A5 SRGN TPP1 TRIP10 USP6 VPS11 VPS18
